Paper: PMC11137800
Gene lists read by software from the paper's tables and supplementary files (Rummagene). Names were converted to human gene symbols, whatever the organism studied; row order is not kept.

Column: IFSO_10_2340284.nxml-Table_1-CYP450_isoforms
Genes (5): CYP3A4 CYP1A2 CYP2C9 CYP2C19 CYP2D6
